Source: Rummagene, which extracts columns of genes from supplementary tables. Genes are given as human symbols even where the study used another organism, and not in the table's order.

Genes (53): ABRACL, ADAT3, AKAP10, ANXA6, APEH, ARAP1, BAZ1A, C11orf68, CABIN1, CAPZA1, CREBL2, DDHD2, DDX1, DHX8, EEF2, FAM185A, GEMIN6, GTF3C1, HMGB2, IBA57, IL6R, IQGAP2, IRAK3, KANK1, KBTBD11, KIF13A, KLC1, KMT5A, NEDD9, NRAS, NUDT4, OGDH, OTUB1, PARP10, PARP14, PCBP1, PDS5A, PHC2, PPP5C, PRKDC, PYGB, RRP1, RTRAF, RYR3, SAMHD1, SETD1B, SQSTM1, STIM2, STK16, THOC2, UBE3A, VPS18, ZNF141
Column: EMS178742-supplement-Proteomics_Table_1.pdf-180-HEATR6

Genes (52): ACAP2, ACBD5, ADCK1, AKAP12, ANAPC2, ARHGEF2, ARIH1, ATG3, BTAF1, DTWD2, EHMT2, EXOSC3, FGD3, HIVEP2, HSPBP1, IARS1, KIF1B, LPCAT2, LSP1, MED17, METTL16, MYO1F, MYSM1, NFATC2, NUP153, PHAX, PIGQ, PIKFYVE, PLCL1, PLEKHA2, PMPCA, PSMA1, R3HCC1L, RAD54L2, RIN2, RNH1, SEC31A, SETX, SIDT2, SP4, SYNE2, TBC1D2, TBX21, TCF12, THEMIS2, TIAM1, TRMT2A, VCPIP1, VPS13C, WDR43, XPO6, XRCC5
Column: EMS178742-supplement-Proteomics_Table_1.pdf-183-PPP1R18

Genes (54): ACO2, ADD3, AFG2A, AGL, ALDOA, AP2A1, ATG14, ATP6V1C1, BAG3, BRAT1, CAPN2, CDC42EP2, CEBPZ, CENPC, CEP44, CLMN, CNOT12, DAPP1, DDX6, DENND1B, DIP2B, EP400, ERO1A, EXOSC7, GUCY1A1, HNRNPH1, KCTD18, MMS22L, MYO9B, OPA1, PELP1, PLAA, PLEKHO2, PML, PSTPIP2, RAP1GAP2, RBL2, RHOC, RNF14, SCAF11, SKIL, SLC25A11, SMAD2, SMARCB1, TLK2, TOR4A, TPM4, TRANK1, TTC9, TUBB2B, UROS, VCPIP1, WDR1, ZZEF1
Column: EMS178742-supplement-Proteomics_Table_1.pdf-186-C1orf174

Genes (50): ALOX5, ANXA4, ARHGAP30, ARL6IP4, BAG5, CCNYL1, CHORDC1, CIRSR, COQ8B, CPSF1, ELP1, GPATCH8, GTF3C5, HADHA, HNRNPR, HUWE1, IFIT3, IMPA1, LRRC8A, LRRFIP1, MTARC1, NCAPD2, NEK4, NFXL1, NLRC3, NSUN2, NUP155, PCNT, PDE4DIP, PEX1, PFKL, PIAS1, PUM2, RABEP2, RABGAP1, RETSAT, RNF213, SENP7, SHMT2, SIPA1L1, SKIC2, SLC27A3, SP100, SRRM2, SYNCRIP, SYNE2, TNRC6C, XPO5, XRCC6, ZC3H12A
Column: EMS178742-supplement-Proteomics_Table_1.pdf-191-DYSF

Genes (53): ABCB8, ACLY, ADAR, AKAP8, ARHGEF6, ATM, ATP13A1, CDC37L1, CENPC, CRTC2, CWF19L1, DOCK11, EIF3M, FBH1, GABPA, GNLY, IRF2BP1, KRI1, LTN1, MAP3K2, MAT2A, MCM3AP, MTOR, NDUFV1, NEDD9, NUMA1, PAXIP1, PPIG, PRKDC, PRORP, PRPF4, RABIF, RANBP6, S100A8, SH2D3C, SIRT7, SLFN13, SLIRP, SON, SPG11, TBC1D14, TBC1D4, TBK1, TPRN, TRAFD1, TRIP11, TRMT2A, UBR5, WARS1, WDFY3, WDR20, WIZ, ZNF687
Column: EMS178742-supplement-Proteomics_Table_1.pdf-192-POLR3E

Genes (53): AKAP9, ANAPC7, AP1B1, AP2B1, ASH2L, BCL11B, BOD1L1, BORCS6, BPTF, BRD8, CAMK1D, CNBP, COPA, DENND4A, DOCK10, DOK3, FGR, GOT2, KMT2A, KPNB1, LLGL1, LSM14B, MCM3AP, MDH1, MORC2, MORC3, NIBAN1, NOL11, NUP58, PCM1, PCNT, PDIA3, PGK1, PHKB, PTPRC, RBCK1, RNF213, RPAP3, RPRD2, SAMD9, SNX27, SRPRB, TANGO2, TEP1, TOR4A, TSLIG3C, USP9X, USP9Y, VPS13C, VPS72, WWC3, ZC3HAV1, ZC3HC1
Column: EMS178742-supplement-Proteomics_Table_1.pdf-193-SH3GL1

Genes (52): ACOT2, ANXA4, ASMTL, C3, CARD11, DDX21, DEF6, DHX9, DLGAP4, DXO, GCC2, INO80, INPP5D, ISCU, LTN1, MCM3, MFN1, MTHFD1, MTMR14, NR4A2, NSF, PHF12, PINX1, POLDIP2, POTEE, POTEJ, PPA2, PPAN, PPM1M, PPP1R3D, PPP6R1, PSME3IP1, RAD17, RANBP2, RIOK3, RIPK2, SCAF11, SDHA, SH3BP1, SLC22A16, SLFN5, SMAD2, SMARCA2, SNX2, SYK, THOC2, TOP3B, TTC27, TUBB2B, UTRN, ZBTB1, ZFP91
Column: EMS178742-supplement-Proteomics_Table_1.pdf-194-EIF4G3

Genes (54): ADAR, AHCTF1, APBA3, ATG14, BOD1L1, CABIN1, CHD4, CNOT2, CNST, DCTN2, DENND1B, DNMT1, EEF1G, ERP44, EZR, FCSK, FHL1, FIG4, GBF1, HTT, IFIT3, INPP4A, IPMK, ITGAL, LAGE3, LMO2, LRRK2, MAFK, MATK, MCU, MDH2, NHSL2, NOP9, OARD1, PGM2, PHKG2, PJA2, PML, PTK2, RREB1, SEH1L, SLC37A1, SMCHD1, SUPT16H, SYNE2, TAOK1, THAP11, TLN1, TOR4A, TRIP11, UBASH3A, WDR74, ZNF350, ZZEF1
Column: EMS178742-supplement-Proteomics_Table_1.pdf-195-CORO1C

Genes (53): ABCD2, ABCD3, ACAA2, ACTL6A, ARHGAP24, ATG3, ATRX, BCAS3, BRD7, CCDC51, CDC5L, CHMP1A, GPS1, GSR, GTF2H1, GTF3C4, HCFC2, HDAC4, HTATSF1, IP6K1, ITPR1, MACF1, MPO, MPP1, NIF3L1, NUDCD1, NUP153, PFAS, PPP1R11, PREB, PRPSAP2, PSMB8, PSMD14, RANBP2, RHOT1, RPLP1, SART3, SH3BP2, SH3BP5, SMARCD1, SMG5, ST13, STK17B, SYNE2, TDP1, TENT2, TRAFD1, TUBGCP6, VPS35, WASHC5, XRN2, ZNF451, ZZEF1
Column: EMS178742-supplement-Proteomics_Table_1.pdf-197-NUDT7

Genes (52): ADH5, ANKRD17, ATP2A2, ATP2A3, BMP2K, CACUL1, CAND1, CBR3, CDC40, CLTB, CSK, DENND2D, DOCK2, EPS15, ESYT2, FASN, FCSK, FLYWCH2, GIMAP2, GNA13, IGSF6, INPP1, INPP4A, KANSL1, KIF21B, KIFC1, LIMD1, LONP2, LRBA, MSH3, NRDC, NUBP1, NUP153, PARP4, PKN1, PLXNB2, PRKCD, RANBP2, RAP1GDS1, RBM22, RNF126, SH2B3, SKIC3, SMCHD1, SND1, TARBP2, TDRD7, TJAP1, TYK2, UNK, YWHAH, ZC3HAV1
Column: EMS178742-supplement-Proteomics_Table_1.pdf-198-OGFR

Genes (51): ACD, AHCTF1, AKAP9, ANKFY1, ASCC3, ATG7, ATRX, BMS1, CBL, CEP76, CHD8, CMPK2, CNOT12, COG5, DHX9, DIDO1, DOCK2, EPRS1, EZH1, FOXN2, GBA2, GPSM1, HEATR5B, HIRA, HUWE1, KAT6A, KAT6B, KNTC1, LAS1L, NFKB2, NOC2L, NOL6, PAXBP1, PCM1, PUM1, RANBP2, RANBP3, RGPD3, RGPD6, RICTOR, RNPEP, SCAF1, SETX, SOS2, TACC3, TXNDC5, UBR4, VEZF1, ZAP70, ZBTB1, ZNF609
Column: EMS178742-supplement-Proteomics_Table_1.pdf-200-MTHFD1

Genes (54): ADSL, AFG3L2, ANKRD12, ANP32E, ATXN1L, ATXN2, CARMIL1, CDAN1, CEP164, CNOT9, CRACR2A, CREBBP, DOCK10, DOP1B, EP300, GCLM, GFUS, GIMAP8, GSR, GZMH, HCK, INTS11, ISCU, KLC1, LARS1, LRRC47, LRRK2, MED31, MORF4L2, NCAPG, NCOA7, NEK6, PCBP1, PDIA5, PPIA, PPWD1, RAI1, RASSF4, RBL2, RNF166, RNF169, RPL12, SASH1, SUPT16H, SYNE1, SYNE2, TAPT1, TARS3, TBC1D2, TGFBRAP1, TRANK1, UBA2, VPS35L, WDFY4
Column: EMS178742-supplement-Proteomics_Table_1.pdf-201-ZNF318

Genes (54): ACSF2, AKAP13, ALOX12, ARIH1, BCKDHB, BRAF, CBL, CD5, CNOT1, DHX37, DIP2A, DOK3, DPF2, DPH6, ERP29, FLII, FNBP1L, GIGYF1, GZMH, INTS1, LYST, MAEA, MGME1, MUTYH, MYO1C, MYO5A, NLRP12, NUMA1, POMP, POTEE, POTEJ, PRMT2IP, PSMC4, PYGB, RABL6, RAP1A, RASSF4, RIPOR3, SETD1B, SON, SPR, STAT2, STAT5B, STK11IP, TAF6, TESK1, THBS1, TMF1, TNFAIP3, TTC38, UHMK1, UQCRH, USP43, ZC3HAV1
Column: EMS178742-supplement-Proteomics_Table_1.pdf-203-DTYMK

Genes (53): ABI3, AIMP2, ANP32B, ANXA6, ARID1A, ARID1B, BIRC6, BTRC, C2orf76, CBX3, CBX5, CNOT7, CTC1, DNM2, ETS1, EXOC5, FAM110A, FOXO4, LAP3, LDHA, LEMD3, MACF1, MRPL24, MRPL50, MYO5A, NACC1, NCKAP5L, NDUFS6, NOP56, NR3C1, NUP188, PDCD11, PHC3, PIN1, PITRM1, PLEKHM2, PPP4R1, RHOA, RHOC, RPL23, SPG11, SRGAP2, TBCK, THOP1, TRAF2, TRIM25, UIMC1, ULK1, USP34, WDFY1, YWHAQ, ZC3H3, ZNF592
Column: EMS178742-supplement-Proteomics_Table_1.pdf-205-DENND4A

Genes (53): ACAP2, ACTR2, APBB1IP, ARHGEF1, BCKDHB, BCOR, CCAR1, CDK11B, CKAP5, COMT, CPT1A, CRIP1, CRYZL1, DGKQ, DHRS7, DNTTIP2, DPYSL2, ETFA, ETV3, FAM120A, FARSB, FGD2, GMEB2, GSS, HACL2, INO80, LRBA, LRRC40, MAP3K1, MED23, METTL13, MOB3A, NF1, PA2G4, PAXIP1, PDE12, PDIA4, PSMB10, PYGO2, RAB3D, RASSF4, RHOT1, RNF34, RPA1, SDE2, SETMAR, SF3B3, TBL2, UQCRC2, WDCP, WDR7, WDR81, ZNF592
Column: EMS178742-supplement-Proteomics_Table_1.pdf-206-LDHB

Genes (53): AGL, AKAP1, ANP32B, ATAD1, ATM, ATRX, BCAS3, CAD, CCDC88B, CIC, COPG1, CORO1A, CTR9, EMSY, FASN, GNL3, GNL3L, GOLGA4, GPX1, HNRNPA2B1, KDM4A, KIF1C, KMT2E, LCK, LENG8, MAP3K20, MAST4, MSANTD2, MTM1, NAA15, NCAPG2, NDUFV1, NUP93, ODF2, PANK4, POLR2A, PRPF39, PXN, RASA2, RBBP9, RBL2, RCC2, RHOA, RTTN, SDHA, SIN3B, SPG11, TASOR, TDG, TNFAIP3, TRAPPC11, UBN1, XRCC4
Column: EMS178742-supplement-Proteomics_Table_1.pdf-208-MX2

Genes (54): AAK1, AGFG2, ANKRD40, ANP32A, ARHGAP25, ARID2, BICRA, CAPN1, CHD4, CREBBP, DBR1, DDB2, DDX60, DHX30, DHX34, DIDO1, DNAJB14, EIF2S3, EP300, FXR2, GAR1, GNB2, GPBAR1, IRAG2, IRAK4, KBTBD11, MAST4, MCF2L, MCM3AP, MFHAS1, NEK9, NLRP3, PRDX3, PRMT2, PRRC2A, PSMA1, PSME3, RANBP2, RGPD6, RIN1, RNPEP, SP110, SRPRA, SRSF6, STX5, SUPT5H, TBCB, TEPSIN, TKT, TNFAIP8, UBN1, WDR33, WTAP, ZFAND3
Column: EMS178742-supplement-Proteomics_Table_1.pdf-209-SCAF1

Genes (53): APOBR, ARFGAP3, ATIC, BMS1, BOD1L1, C15orf40, CACUL1, CDC50A, CHD2, CNTRL, COPS7B, DDX18, DENND1C, DGLUCY, DNMT1, DOCK9, DPP4, DYNC1H1, FNIP1, GCFC2, GOLGA2, HPS5, HSP90B1, IL7R, KLC1, KMT2E, LDB1, MBD3, NASP, NFKB2, PHGDH, PINX1, PREX1, PSMG1, RNF213, RRM1, SMC2, SRD5A3, SREK1, TBCD, TCEA1, TCEA2, TUT4, UPP1, USP15, USP47, VPS39, WDR81, ZBTB35, ZFAND6, ZNF451, ZNF592, ZNFX1
Column: EMS178742-supplement-Proteomics_Table_1.pdf-212-UBR7

Genes (49): ACAP2, ACAP3, ACOT7, ADSS2, AKR1A1, AKR7A2, ALDOA, ARHGEF11, ASAP1, BDP1, C2CD2L, CCNT2, CNOT1, DOCK8, DSTN, EXTL3, FABP5, FHIP2A, GET3, GFM2, GLS, HNRNPU, HUWE1, LIMD1, LYPLA2, MAP2K7, METTL2A, MLH1, PGK1, PLEK, RNF213, SEPTIN10, SEPTIN11, SEPTIN6, SH3KBP1, SUZ12, TBC1D15, TCP1, TNFAIP3, TRIM59, TTC14, TXNL1, UNC45A, USP10, WTAP, XRN1, ZC3H7A, ZNG1A, ZSWIM8
Column: EMS178742-supplement-Proteomics_Table_1.pdf-213-ZNF276

Genes (53): ACP6, AGPAT1, ANKRD50, ANXA2, ARHGAP25, ARRB2, CAPRIN1, CCSER2, CDK7, CDKN1B, CHST14, CNBP, CORO1C, DBN1, DCP2, FHL1, FLNA, FLNB, FLNC, GFPT1, GRAMD1B, GSDMD, GSTO1, LAT2, LRPPRC, LRRFIP1, LYZ, MAP3K11, MAP3K6, MPND, MSL3, NSD1, PGK1, PIK3R1, PIN4, POLR2B, RARS1, RBMXL1, RMI1, RNF31, SAMM50, SENP7, SLC43A2, SRXN1, TEP1, THBD, THBS1, TTC13, UNC13D, USP24, USP31, VRK3, ZYX
Column: EMS178742-supplement-Proteomics_Table_1.pdf-214-METAP1

Genes (53): ARFGAP3, ARHGAP25, ATG7, ATP13A2, CAPN15, CARD6, CBX5, CHD4, CLP1, DENND4C, DOCK10, DOCK8, ECI2, EIF4G1, GCDH, GRK4, GRK5, GRK6, ING3, IVNS1ABP, KDM3B, KIF21A, LAS1L, LIME1, LSP1, NBAS, NDUFV1, NSD3, NUB1, PELO, PFKFB2, PHIP, PLCB2, PLEC, PYURF, RAPH1, RASA1, RB1CC1, RMP64, RNH1, RPS6KA5, SAMD9, SHTN1, SLC27A3, SLFN12, SREBF1, THOC2, WARS1, WDR11, WDR7, XRCC5, ZFYVE26, ZNF501
Column: EMS178742-supplement-Proteomics_Table_1.pdf-215-ZNF292

Genes (54): AKAP11, AKAP9, ALMS1, ANKHD1, ATIC, BCL11B, C2CD5, CAD, CAMKK2, CLK1, CORO1A, DDX59, DHX9, EML4, FARS2, FRMD8, GBF1, GNL1, IRAK3, JMJD1C, KDM3B, LIN37, MPI, MROH1, MSH6, MYO9B, NIT2, NRF1, OAS3, PARG, PFKFB4, PLEKHF1, PPM1G, PPP4R1, RAB27A, RAB39A, RANBP2, RPP30, SCML4, SIK3, SLC7A6OS, SMAD2, SP1, STK39, TADA3, TARS1, THEMIS2, THOC2, TRAPPC12, TTF2, UBR7, ZNF761, ZNF845, ZZEF1
Column: EMS178742-supplement-Proteomics_Table_1.pdf-216-GNPNAT1

Genes (54): ABHD14B, ADAM17, AHCY, ALG13, ANXA2, AREL1, ATP9B, BANP, CARS1, CCAR2, CDAN1, CDC37L1, CTBP1, CTBP2, CUL1, DOCK9, FBXO38, HCCS, HINT3, IDH1, ILF2, INF2, KEAP1, LANCL2, LENG8, LRWD1, MAP4K1, MBIP, MDH2, MECP2, MGA, MRPL54, MX2, NR3C1, NR3C2, NUP160, PBRM1, PDLIM1, PLCG2, PLEKHA5, PRKCE, PSMG1, PTPN1, RABGAP1L, RANBP2, RB1CC1, RGPD6, RNASEL, RNF123, SEC23A, SPATA13, TEP1, UBAP1, USP47
Column: EMS178742-supplement-Proteomics_Table_1.pdf-218-ZFP36

Genes (54): ACAD9, AGO2, ANKRD13A, ATG16L2, ATXN2L, CCS, CELF2, CRYBG3, CTIF, CWF19L1, DCTN4, DICER1, EHBP1L1, ESD, GAK, GART, GMIP, GOLGB1, HECTD1, HK1, IFIT3, IGHMBP2, IL16, KANSL3, KHNYN, LCOR, LCP1, LRWD1, LZTR1, MACF1, MTOR, NPLOC4, PCNT, PDIA3, PML, PPFIA2, PPP1R18, RAB11FIP4, RPRD1A, SF3B1, SMARCA4, STAT1, STAT4, TECPR2, TRIM27, TRIP12, UBE3B, UBR4, VAMP7, ZC3HAV1, ZNF318, ZNF516, ZNF592, ZNF609
Column: EMS178742-supplement-Proteomics_Table_1.pdf-220-MTMR3

Genes (54): ABCC2, APBB1IP, APOO, ARAP3, ATP6V0D1, ATXN2, BCL9L, C1QBP, CASP9, CHD3, CNBP, CNN2, COG3, COMMD7, COMT, CRACR2A, CRIP1, DDX39A, DHX32, DYNLT3, EPRS1, ETS1, FCHO1, FRY, HPS1, INPP4B, JAK2, LACC1, LANCL1, LRRFIP1, MTMR3, MYCBP2, MYO5A, N4BP1, NCAPG2, NLRC5, NOXA1, NUBP1, PAXIP1, PHF12, PTK2B, RASSF5, RNH1, RREB1, SARS2, SEC31A, SLC41A3, SMAD4, ST7, TCF20, UBTF, VPS11, WDR24, XAF1
Column: EMS178742-supplement-Proteomics_Table_1.pdf-221-ANKLE2

Genes (53): AKNA, CASK, CCS, CELF2, CFL1, CMPK2, CNBP, CNN2, DHX40, DPYSL4, FAM8A1, FHL1, GNAQ, GPD2, HDHD3, HNRNPF, IFI16, IK, KDM6B, LIMS1, MYH9, MYLK, MYO18A, NIFK, NUP98, PAPSS1, PLS3, POLRMT, POM121, PRKDC, PSTPIP1, PTPA, RANBP2, RARS1, RASGRP2, RGPD6, RIPK1, RNF213, RNH1, RPP38, RXRB, SH3BP2, SKIC3, SLC2A13, STXBP5, TBC1D4, TEX10, TPRKB, TUBA1A, TUBA3D, TUBA4A, UBR5, VWF
Column: EMS178742-supplement-Proteomics_Table_1.pdf-224-RNH1

Genes (54): ADAT1, AMPD2, ANKRD12, ARMC8, ARRB2, CAAP1, CAPN15, CARMIL1, CEP55, CIAPIN1, DOK1, EEF2, EGLN1, ERO1A, GBF1, GNB1, GOLGB1, GPX1, HABP4, HCCS, HPCAL4, IMPACT, KCNAB2, KRI1, LAMTOR2, LRBA, MAP3K5, MAPKAPK2, MYO1F, NADSYN1, NEDD9, NIF3L1, NLRC5, NR2C1, PGAM1, POLR2B, POR, PPP6R2, PTPRC, RAI1, SCLT1, SCML2, SIVA1, SLF2, STT3B, TANGO2, TBXAS1, THADA, TNRC6B, TPR, UBASH3B, WAC, WDR11, ZNF446
Column: EMS178742-supplement-Proteomics_Table_1.pdf-228-VAV1

Genes (52): ACADVL, ADSL, AKAP11, AKAP9, ALMS1, AMBRA1, AP4M1, ARHGAP45, ATP6V1H, BANF1, BLOC1S4, BOLA1, CRKL, CWF19L2, DCK, EEF2, ELP1, ERAP2, GALE, GTF3C1, HARS1, HK3, HUWE1, KDM6A, LRRC14, MCRS1, MED26, MEFV, MTM1, NSD3, OSBPL5, PEAK3, PTPN23, RAD50, RALGAPA2, RAVER1, RRAGA, SMARCA4, SMARCD2, SNRNP200, SOS2, SRBD1, SYNE1, SYNE2, TCEAL3, TTC38, TTF1, WDR41, ZBTB21, ZNF638, ZNF696, ZZZ3
Column: EMS178742-supplement-Proteomics_Table_1.pdf-229-NEK9

Genes (53): ACTB, AKR1B1, ANKHD1, AP4E1, ARAP3, ARHGEF1, BRF1, CAPZA2, CARMIL2, CHD9, CNN2, COIL, COPB2, CYRIB, DUS3L, EIF2S1, FLNB, GNAI2, GNAI3, GTF3C2, HDDC3, HECTD3, HUWE1, ING1, ITGB2, KDM3A, LSS, MAVS, NBAS, NEK9, NFKB2, NLRP3, POLM, POLR3E, PRKCI, PRKCZ, PTPRC, QSER1, RAB5C, RASSF4, RB1CC1, RBBP5, RIPOR2, RMI1, SEC24C, SKIL, SLA, SMG7, SRSF9, ZNF490, ZNF609, ZNF646, ZRSR2
Column: EMS178742-supplement-Proteomics_Table_1.pdf-230-AHR

Genes (54): ABR, ALKBH5, AP2M1, APOBEC3C, APOBEC3D, ARAP2, ARHGEF6, BAK1, BTBD10, CAST, CHD1, CTCF, CTSC, DPP3, FAM120B, GAK, GLCCI1, HELZ, INPPL1, KCTD5, KIF21B, LBR, MKI67, MRPL37, MTF1, MVB12B, NBAS, NIPBL, NPAT, ORC4, PHIP, PNKP, PPOX, PPP2CA, PRR12, RDH11, RIPOR2, ROCK2, RPL4, RRAGA, RSBN1L, SMARCAL1, SOD1, TAMALIN, TBC1D4, TBC1D5, TOP1, TP53BP1, TRAF3IP3, TRMT1L, UPF3A, USP7, XIAP, ZNF264
Column: EMS178742-supplement-Proteomics_Table_1.pdf-231-ATP2A2

Genes (53): AHDC1, AK2, ALDOA, ALDOC, ALOX5, ARAP1, ARHGAP21, ARIH1, ATP2A2, ATP2A3, BACH1, BAZ1B, CASP7, CIAPIN1, CTTN, CWF19L1, DAPP1, DENND3, DOCK2, EIF2AK3, EP400, ERAL1, FAM120A, FHL1, FLNA, GCN1, KPNB1, KSR1, LARP1, MORC3, NDUFV1, OLA1, PANK4, PLCB2, PRPF4, PYCR3, RASGRF2, RBM22, RENBP, RIN3, RIPK2, RPL22, SBNO2, SEC16A, SMC1A, SPICE1, SRC, TAF6L, TCF20, THNSL1, TLN1, VAV3, WDTC1
Column: EMS178742-supplement-Proteomics_Table_1.pdf-232-FABP5

Genes (54): ACTMAP, AHR, AOAH, ARID5A, BACH1, CALR, CASP8, COPB1, CTSS, DHX32, DICER1, DUSP6, ERO1A, F13A1, FLCN, GAMT, GCC2, GID4, GTF3C4, HAVCR2, HSP90AA1, HSPBP1, IL4R, INPP4A, KEAP1, KIF1B, KSR1, LRRC41, NEDD1, NFATC3, NRBF2, POTEJ, RAB3D, RAD50, RAPGEF1, RARA, RFX1, SDE2, SETD2, SRPK1, SUGP2, SVIL, TTC1, TUT7, UACA, UBR4, USP15, USP4, UTRN, WAPL, WDHD1, WDR7, XRCC5, ZNF217
Column: EMS178742-supplement-Proteomics_Table_1.pdf-234-COMMD9

Genes (53): ANKRD44, ARHGEF1, ASCC3, BRD8, CAPN2, CEP192, CNTN5, EML4, FAHD2B, FNDC3A, FPGT, GALK1, GANAB, GMPS, GNL3L, HPS5, HSP90AA1, IAH1, IFI16, ILF3, IRF7, JMJD1C, KHNYN, LRCH3, MAP3K5, NR2C2, PAPSS1, PDE12, PIGA, PPP1R12C, PRPF3, RFLNB, RNF213, RNFT1, RUFY1, SRPK1, SRRM2, SYNE2, TP53BP1, TRIP11, TRRAP, TXNRD1, TXNRD2, UBE2O, UQCRC1, ZC3H11A, ZC3H12D, ZNF185, ZNF3, ZNF701, ZNF761, ZNF845, ZZZ3
Column: EMS178742-supplement-Proteomics_Table_1.pdf-237-KAT6A

Genes (54): AIP, AKNA, ARHGAP30, ASCC3, ATM, BMP2K, BRAT1, CCP110, CNOT6L, DHX36, ELP4, EML4, FANCB, FBXO9, GGA2, GNB2, HARS1, HERC2, HSF1, IMPACT, INPP5D, ITGAL, KARS1, KMT2E, LIMK2, MTA3, MTMR3, MYH10, MYH14, NBR1, NT5DC1, PARP14, PARP9, PCNT, PDPK1, PI4K2A, PITRM1, PSMD12, RAB10, RAB33A, RARA, RHOH, RNF40, RPRD1B, SKIC8, SMARCA2, SP140, TBXAS1, TERF1, TRRAP, VWA5A, ZBED1, ZC3H12D, ZFP36
Column: EMS178742-supplement-Proteomics_Table_1.pdf-238-CTR9

Genes (54): AGL, ASPSCR1, BACH1, C2orf69, CABIN1, CBLB, CD86, CTNNA1, CYFIP2, CYLD, ELP1, FOXK1, GIMAP2, HAUS3, HEXIM2, IKZF5, ITGB1, KDM1B, KYNU, LCP1, MAD2L1BP, MAP3K8, MLLT6, MRPL20, MTMR3, MTO1, MYCBP2, NOP16, NPEPL1, OAS2, PAPOLA, PCK2, PDE3B, PPP1CB, RIN1, RIPK3, RNF20, RPL36, SIN3A, SMARCAD1, SMCHD1, SQSTM1, STRN, SUGP2, SYNE1, TMPO, TP53BP1, TRIM65, TTC1, TXN2, UBE2D2, YARS1, ZFYVE16, ZNF124
Column: EMS178742-supplement-Proteomics_Table_1.pdf-241-TUBGCP5

Genes (51): ACIN1, APAF1, ARHGEF1, C1orf35, CBLB, CEP97, CHEK2, CORO1A, CREBRF, CRIPT, DUS3L, GORAB, H3C12, HELZ2, HSPBP1, HUWE1, IMPDH2, KIAA0753, KIR2DL2, LARP4B, MMRN1, MSRA, NIPBL, OGFR, PARP8, PRMT2IP, PRRC2C, RAD50, RAP1B, RAPGEF1, RASA2, RIPK1, RPS23, RPS8, RRP1B, RSBN1L, RUFY1, SCAF11, SDE2, SIRT1, SMG1, SURF6, TACC1, TACC3, TMEM175, TOP2B, UBR1, XPNPEP3, XRN2, ZC3H12D, ZMYM1
Column: EMS178742-supplement-Proteomics_Table_1.pdf-243-DCTN1

Genes (54): ACIN1, ACSL3, AIP, AKAP13, ANKRD44, APOBR, ARHGAP4, ATM, BIRC6, CAST, CHUK, CLPX, CYLD, DDX55, DENND1C, DLGAP4, DOCK2, EPC2, GAR1, HDAC3, ITGB2, KIF13B, LARP4B, LPIN2, MAGOHB, MAP7D1, MRPL43, N4BP1, NBAS, NCOR1, NDC1, NDUFA10, NFATC2, NOL7, NUP210, NUS1, PMPCA, PRKCQ, PSMC2, PTPA, RPS6KB2, SART3, STT3A, SWAP70, SYK, TBXAS1, TELO2, TLE5, TSC22D3, TTC27, UPF1, UPF3A, WDR43, ZZEF1
Column: EMS178742-supplement-Proteomics_Table_1.pdf-244-RAB11FIP1

Genes (53): AFF4, AHR, ANKRD17, ARHGAP31, BACH1, BACH2, BLTP3B, CHPT1, CPSF1, DDX60, DHX36, DOK1, DVL3, EEF2, FXR2, INHBA, JAK1, KIF1B, KMT2D, LTBP1, LUZP1, MARS2, MAST2, MBNL1, MECP2, NEK4, NSUN2, PACS2, PARK7, PKNOX1, PNMA3, PYCR3, RAD50, RNF213, RPS6KA2, RRP12, SEC16A, SLC31A1, SMU1, SRRM2, SSH2, SYNE1, TCP1, TIAM1, TRIM38, UTP6, VPS18, WAC, WDR91, ZCCHC2, ZEB2, ZMYM2, ZNF587
Column: EMS178742-supplement-Proteomics_Table_1.pdf-246-EMILIN1

Genes (52): ANKRD17, ANKRD44, AP2B1, ASPSCR1, ATAD2B, ATP11A, C17orf75, CDK17, DDX42, EIF4ENIF1, GSPT1, GSPT2, GTF2B, HDLBP, ITM2B, KATNB1, KCTD20, KDM6B, LARP4B, MARK2, MARK3, MARK4, NLRX1, NR3C1, NUP93, PANK4, PBRM1, PCNT, PCYT1A, PGM1, PLEKHG3, PML, POC5, POLR2C, PRKDC, RAI1, RECQL5, REL, RNF213, RNMT, RSBN1, SIPA1L1, SLC61A1, SMARCC1, SNRNP200, TRAF1, TRAPPC12, TXNDC17, UBE2O, VPS39, XPO7, ZNF654
Column: EMS178742-supplement-Proteomics_Table_1.pdf-247-BOD1L1

Genes (52): AKAP8, ARHGAP26, ARHGAP9, BACH1, CBL, CBLB, CCDC102A, CDC34, CDK6, CTSG, DDX52, DPF2, EEA1, GCA, GHDC, GNE, GNPDA2, HEXIM2, HOOK2, JCHAIN, LANCL1, LUZP1, MCEE, MED29, NADK, NCKAP1L, NUP188, PDCD7, PFKFB3, PFKFB4, POLD2, PPP6R3, PRG2, PRKCQ, PSMA7, PSMD2, R3HCC1, RFC1, SETX, SPECC1, STAT1, TACC1, TACC3, TARS1, TLK1, TMEM209, TMPO, TP53BP1, TRRAP, VAV1, WDFY1, ZNF638
Column: EMS178742-supplement-Proteomics_Table_1.pdf-248-SNX27

Genes (54): ACACA, AKAP9, ALDH3A2, ANAPC2, APOL3, BCCIP, BCL7C, CDA, CDKN1A, CEP350, CTBP2, CTSD, CYP1B1, DCAF13, DDX47, DEK, DNAJC1, DOP1A, EPC1, GZMA, HK2, IKBKE, KEAP1, LIMS1, LIMS2, MEAK7, MEPCE, MMRN1, MORC3, NFX1, NMT2, OGDH, PARN, PCNT, PEX5, PIK3R5, POLR2B, PTPRE, PYHIN1, RARS2, RBX1, RPA1, SMU1, SPART, TMX4, TRMT2B, TRRAP, UNC93B1, UTP20, WDR81, ZFP36, ZFYVE28, ZNF101, ZNF609
Column: EMS178742-supplement-Proteomics_Table_1.pdf-249-MTMR12

Genes (53): ADGRE1, BIRC6, CAND1, CHM, EAF1, EIF4G3, FRY, GMDS, HERC4, IMPA2, IRAK2, ITGA4, LANCL1, LENG9, LRWD1, METTL16, MKLN1, MTERF4, MYLK, NIPBL, NLRC4, NUP98, OSBPL11, PAPOLA, PARP14, PASK, PCM1, PGK1, POLE, PRPF6, PSAT1, PSMG2, RESF1, RIN1, RIPK3, RNH1, RPS6, RSF1, SAYSD1, SP100, SPAST, STAT5A, STXBP5, SUGP2, TACC1, TAPBP, TRAF1, TSLIG3B, USP4, VWA5A, XRCC5, ZNF318, ZNF609
Column: EMS178742-supplement-Proteomics_Table_1.pdf-250-CSK

Genes (52): ABTB3, AFG3L2, ALDH1A1, BACH1, BANF1, BTG1, CENPC, CENPI, CEP152, COG7, CYTH4, DMXL2, DOCK8, EHBP1L1, EIF4G1, ELANE, FAM120B, FLNB, GLOD4, GP5, HEATR6, HECTD3, IPO4, ITGB2, KAT6A, KDM3A, KLF2, KPNA4, MAP3K11, NOP56, NT5C3A, PDCL, PIK3CB, PITPNM1, PPCDC, PRRC2C, PSAP, RAB14, RCAN3, RSBN1, SAMSN1, SCML2, SESN3, SETX, SP100, SPTBN1, TCP11L1, THAP12, TMX1, TOR1A, TRIM56, ZNF761
Column: EMS178742-supplement-Proteomics_Table_1.pdf-251-ATAD2

Genes (52): APAF1, ATG2A, ATP2A3, BORCS6, CIAPIN1, COTL1, DDB2, DGUOK, DUSP6, DYNC1LI2, E2F4, EEIG2, ELP3, FAM168A, GTPBP2, ITGB2, KMT2E, LARP1, MATK, MCM3AP, ME2, MMRN1, NEDD9, NUP153, PEX19, PFKFB3, PIAS4, PIK3C2A, PRMT1, RAB12, RABEP1, RANBP2, RGPD3, RIF1, RNF169, RPP40, RSF1, SAMSN1, SECISBP2L, SEMA6B, SLC27A1, SLFN12, SLFN5, SMARCAL1, SNRPE, TGFB1, UNG, USP24, VAC14, VPS28, WDCP, ZNF324B
Column: EMS178742-supplement-Proteomics_Table_1.pdf-253-MTIF2

Genes (54): AGFG2, ANKHD1, ANKRD17, AP3D1, ARHGEF40, ARHGEF6, ATG2A, CAMK2D, CCDC117, CNN2, CNST, COX17, CYFIP2, FRMD4B, GCOM1, GNAI2, GOLGB1, GSK3A, GSK3B, HK2, HUWE1, IFIT5, IKBKG, MYCBP2, MYO1F, NPLOC4, NR3C1, NRDE2, NXF1, PLEKHA5, PPP2CA, PPP4C, PREX1, RAB35, RASAL3, RESF1, SEC63, SH3TC1, SLC26A2, SPAG1, TASOR, TBCB, TDP1, TKT, TRIM33, TSLIG3B, TTC38, USP24, USP9X, USP9Y, WDR81, ZEB2, ZKSCAN8, ZNHIT2
Column: EMS178742-supplement-Proteomics_Table_1.pdf-254-VPS72

Genes (49): AKAP13, BACH1, CAD, CAPN2, CBL, CCDC97, CTSG, EPG5, ERCC6L2, EXOSC5, FLNB, FRG1, GEMIN7, GIMAP8, GOLGB1, GTF3C2, HDAC1, IRF2BP1, IRF2BP2, IRF2BPL, ISCA2, JMJD6, KDM3A, KIF1B, LIMD1, NUAK2, PFN1, PHACTR2, PLEKHA1, PPP1R3D, PPP6R1, RASGRP4, RGS1, RTF2, SEC16A, SEPHS1, SETX, SPCS2, SPECC1, TBCCD1, TGS1, TRIM65, UBE3C, USF1, USP10, USP24, WDR41, ZNF618, ZNF77
Column: EMS178742-supplement-Proteomics_Table_1.pdf-255-CFAP20

Genes (54): AGPS, AKAP1, ANKLE2, APIP, ATG2A, BANF1, BBX, CASS4, CEP95, DCAF5, DDX54, DLG5, DUSP10, ELF2, EP300, FAM193B, FBXL4, FTSJ1, GUCY1A1, HPF1, INPP4A, KCTD20, KIF21B, LRBA, MAPK14, MGA, MON1B, NAT10, NCAPG2, NOSIP, NUP153, NUP210, PDS5B, PGAM1, PGM2, PIP4K2B, PLIN3, PPIL2, PSMD1, RNF214, RPAP1, S100PBP, SASH1, SETDB2, SLFN5, STOML1, THAP4, TREML1, TRIM65, TUT7, WIPI2, ZFP62, ZMYM2, ZNF8
Column: EMS178742-supplement-Proteomics_Table_1.pdf-256-NEIL1

Genes (50): AKAP13, ALDH5A1, AP3M1, ARPP21, ATOX1, CENPC, CHKB, CTSG, CUL1, EIF2S1, FABP5, GOT2, HPF1, IKBKB, ISCA2, ITFG2, ITGB2, ITPR2, MESD, METTL6, MICU2, MKI67, MTMR3, NAGK, NFKB2, NLRC3, NRBP2, PABPC4, PADI2, PBRM1, PHF3, PNLIP, PPP1R18, PPP2CA, PYCR2, QTRT2, RIF1, RNF146, SAAL1, SLC25A3, SMARCAD1, SP110, SVIL, THBS1, TMEM33, TRIM41, UTP18, UTY, VARS1, ZBTB40
Column: EMS178742-supplement-Proteomics_Table_1.pdf-257-DOCK5

Genes (50): ACOT2, ADAM10, AFTPH, ANKHD1, ANKRD10, ANKRD17, APOBR, ARHGAP30, BMS1, BPTF, CALR, CD93, CNBP, DIS3L2, DLG5, DNAJC11, ECHDC2, EEF2KMT, EFL1, FPGT, GOLGB1, GSK3B, HELZ, HELZ2, HK2, IFI16, IFIT5, KDM3A, LPCAT1, LYSMD3, MARCKSL1, MCF2L, MPG, NIFK, POLK, PPP2R2D, RIN3, RUNX2, SLC7A6OS, SLFN12, SLFN5, SMC6, SMU1, SPCS2, SUFU, SYNE1, TAP2, TBC1D2B, UPP1, ZNF710
Column: EMS178742-supplement-Proteomics_Table_1.pdf-259-PPP2R2A

Genes (53): ADPGK, AGTPBP1, ALAS1, ARHGAP30, ARHGEF7, ARL8B, ATM, ATXN7L3B, CAD, CD163, CDK5, CIAPIN1, CNN2, CNOT1, CTNND1, DENND1C, DICER1, DNTTIP1, DOCK8, ESCO1, GPATCH11, ITPKB, ITPRID2, JAK3, KIT, LEO1, LIN54, NADK, NCOA3, NKIRAS2, PPP6R1, PPP6R3, PREX1, PSMD5, PUF60, PYGL, RALGAPA2, RARS2, RASGRP4, RIN3, RMND5A, RNF113A, RNMT, SQSTM1, TAF7, TCEAL4, TP53BP1, TUT7, UBIAD1, UIMC1, VASP, ZNF318, ZNF34
Column: EMS178742-supplement-Proteomics_Table_1.pdf-260-LEMD2

Genes (53): ACADVL, ALKBH4, ALMS1, ARHGEF40, ARID2, C1orf122, CASP3, CEP170, CEP350, CWF19L1, DENND1C, ELMO1, EP400, FAM91A1, FEM1B, FRAT1, GMIP, GNPAT, GOT2, HK1, ITGA5, KANK3, KDM6B, MAEA, MED12, NCOA3, NDRG3, NMT1, NOL8, OPA1, OTULIN, PARP10, PCK2, PDE12, PHF3, PKDREJ, PLCG2, POLK, PPM1B, PTPN1, PUM2, RHOF, RNASEL, RNPEP, SAP30BP, SEC16A, SEH1L, SYNRG, TASOR, TXNRD1, TYMP, TYW3, UIMC1
Column: EMS178742-supplement-Proteomics_Table_1.pdf-261-ZNF8

Genes (53): AKAP8, ANKFY1, BACH2, BANF1, BCL6, BCR, BOD1L1, CDKN1B, CIAPIN1, CMSS1, CTSW, CYTIP, DCUN1D1, DDX60L, DEK, ERO1A, ESD, ETFB, GATAD2B, GTF3C1, HECTD1, IMPDH2, ITGB2, ITPK1, KSR1, MAP3K7, NAB2, NPAT, NR3C1, NUP54, PLCB2, PLIN3, RANBP3, RCCD1, RIGI, RNF213, RNF31, RPS6KC1, SELENOW, SMCR8, TBC1D2B, TCF25, TGFB1, TJAP1, TXNRD1, TXNRD2, UCKL1, USP16, XPO4, ZMYM4, ZNF407, ZNF628, ZYX
Column: EMS178742-supplement-Proteomics_Table_1.pdf-262-ZNF512B

Genes (53): ABHD16A, AFAP1, AKAP13, CCNI, CEP164, CNST, COMMD4, CTSB, CTSG, CXCR1, DCXR, DENND1C, DGCR8, DMXL1, DNAJB14, FAM204A, GOLGB1, GORASP2, GOT2, GSG1, GTF2F1, ICE2, LCOR, LEMD2, MAP1S, MAP7D1, MMADHC, NEK1, NEK9, NIN, NRDC, OGA, PCNT, PPM1K, RCE1, RNF135, RNF213, RO60, RPL24, SELL, SMAD4, SOWAHD, SPAG9, SPOCK2, SRR, TRAPPC10, TRIM24, TRPM2, UBA6, UBE2Q1, WIPI2, YTHDC2, ZC2HC1A
Column: EMS178742-supplement-Proteomics_Table_1.pdf-265-LTBP1

Genes (54): ABHD12, AMACR, CAST, CBLL1, CD37, CMC4, DDX17, DDX31, DESI1, DMXL2, EIF4EBP2, ERO1A, FCN1, FGD6, FOXJ2, GEMIN5, GOT2, GP5, GTF3C3, HBG1, INO80, IRAK3, ITGAL, KDM3A, KLRB1, L3MBTL3, LCP1, MAP1S, MAP7D1, PBXIP1, PHF20, PHPT1, PIK3R4, POLR2B, POP1, PRRC2B, PTGR1, PTPN12, PURB, RAP1B, RIGI, RPL10, RPL3, TREM1, TRIM56, TRIP11, TUT7, TXNRD1, ZC3H12A, ZHX2, ZNF276, ZNF561, ZNF609, ZNF649
Column: EMS178742-supplement-Proteomics_Table_1.pdf-266-TXLNG

Paper: PMC7614775 (part 6 of 6)
